Paper: PMC7430672
Source: Rummagene, which extracts columns of genes from supplementary tables. Genes are given as human symbols even where the study used another organism, and not in the table's order.

Column: supp_074757.120_Supplemental_Table_S1.xlsx-N_hits-HGNC_ID
Caption: Supplemental Material
Genes (300): ACBD3, ACLY, ACOT13, ACSL4, ACTR2, ANLN, ANXA1, ANXA2, ANXA6, AP2B1, AP2M1, AP2S1, APP, ARHGAP17, ARL2, ARPC3, ASPH, ASS1, ATAD2, ATL3, ATP1A1, ATP5F1A, ATP5F1B, ATP5IF1, ATP5PD, ATP5PO, BNIP3L, BRK1, BTF3, C1QBP, C3, CALR, CANX, CAPRIN1, CAPZA1, CAST, CCDC73, CCT3, CCT6A, CCT7, CCT8, CD44, CEP135, CHCHD3, CHMP2A, CHMP4A, CHMP5, CLNS1A, CLPTM1, CLSPN, CNN2, COPA, COPG1, COPS3, COPS6, COX7B, COX7C, CPD, CPS1, CPT1A, CRTAP, CS, CSDE1, CSE1L, CTSZ, CUL4A, CWC15, DAP3, DCTN1, DDB1, DDOST, DDX21, DERA, DHCR24, DNAJA2, DYNC1H1, EEF1A1, EEF1A2, EEF2, EEIG2, EIF1, EIF2S3, EIF3A, EIF3C, EIF3CL, EIF3F, EIF3G, EIF3H, EIF3L, EIF3M, EIF4B, EMD, ENO1, ETFA, EZR, FDFT1, FKBP10, FKBP8, FLOT1, FUBP1, FXR1, FYTTD1, GBE1, GDI2, GNAS, GNL2, GPI, GPS1, GSS, GSTK1, GSTM3, GUSB, HADHA, HDLBP, HNRNPA1, HP1BP3, HSD17B4, HSDL2, HSP90AB1, HSPA9, HSPD1, HTRA1, HUWE1, IDH2, IDH3G, IGBP1, IGF2R, ILF3, IMMT, IMPDH2, IPO5, IPO7, IQGAP1, ITGB1BP1, KDELR2, KIF5B, KRT10, KRT17, KRT18, KRT8, KXD1, L1CAM, LAMB1, LAMC1, LASP1, LDHA, LDHB, LIMA1, LMAN1, LTA4H, MAP7, MCM4, MEAF6, MFF, MRPL37, MRPL9, MRPS15, MSN, MTHFD1, MTHFD2, MYH9, NAA10, NACA, NAP1L1, NCAPD2, NCOA4, NDUFA9, NDUFB10, NDUFB5, NEK2, NOMO1, NOMO2, NOMO3, NONO, NPM1, NSA2, NT5E, NUCLEOLIN, NUP155, NUP210, OGDH, OLA1, OPA1, ORC6, OSBP, P4HB, PAIP2, PAK2, PALLD, PARK7, PCBP2, PFDN5, PGD, PHGDH, PHLDB2, PKM, PMP22, POLR2E, POLR3D, PPIB, PPM1G, PPP6C, PRDX6, PRKACA, PRKAG1, PRKCSH, PRKDC, PRKRA, PRPS2, PSMA6, PSMA7, PSMC3, PSMD4, PTGR1, PTMA, PYGL, QARS1, RAB11B, RAB1B, RACK1, RAN, RBBP8, RBMX, RCN1, RDX, RFC5, RIOK3, RNPS1, RPL10A, RPL14, RPL17-C18orf32, RPL19, RPL22, RPL24, RPL3, RPL31, RPL4, RPL5, RPL6, RPL8, RPLP2, RPN1, RPS24, RPS4X, RRM1, RRM2, SAP18, SDCBP, SEPTIN10, SEPTIN2, SEPTIN6, SERBP1, SERPINB1, SERPINB6, SETD3, SF1, SF3B2, SFPQ, SFXN1, SKP1, SLC25A3, SLC25A5, SLC7A2, SLU7, SMARCB1, SMARCC2, SMC1A, SND1, SNRPA, SNRPC, SNRPD2, SPECC1, SPTAN1, SQOR, SSR1, SSRP1, ST13, STAT3, STT3B, SZRD1, TAF9, TARS1, TCEA3, TKT, TM9SF3, TM9SF4, TMED10, TPD52, TPGS2, TPM2, TTC17, TUFM, UBA2, UBA52, UBE2I, UQCRC2, VDAC1, VIM, YWHAZ, ZCRB1

Column: supp_074757.120_Supplemental_Table_S1.xlsx-N_hits-Approved_Symbol
Caption: Supplemental Material
Genes (306): ACBD3, ACLY, ACOT13, ACSL4, ACTR2, AK6, ANLN, ANXA1, ANXA2, ANXA6, AP2B1, AP2M1, AP2S1, APP, ARHGAP17, ARL2, ARPC3, ASPH, ASS1, ATAD2, ATL3, ATP1A1, ATP5F1A, ATP5F1B, ATP5IF1, ATP5PD, ATP5PO, BNIP3L, BRK1, BTF3, C1QBP, C3, CALR, CANX, CAPRIN1, CAPZA1, CAST, CCDC73, CCT3, CCT6A, CCT7, CCT8, CD44, CEP135, CHCHD3, CHMP2A, CHMP4A, CHMP5, CLNS1A, CLPTM1, CLSPN, CNN2, COPA, COPG1, COPS3, COPS6, COX7B, COX7C, CPD, CPS1, CPT1A, CRTAP, CS, CSDE1, CSE1L, CTSZ, CUL4A, CWC15, DAP3, DCTN1, DDB1, DDOST, DDX21, DERA, DHCR24, DNAJA2, DYNC1H1, EEF1A1, EEF1A2, EEF2, EEIG2, EIF1, EIF2S3, EIF2S3B, EIF3A, EIF3C, EIF3CL, EIF3E, EIF3F, EIF3G, EIF3H, EIF3L, EIF3M, EIF4B, EMD, ENO1, ETFA, EZR, FDFT1, FKBP10, FKBP8, FLOT1, FUBP1, FUS, FXR1, FYTTD1, GBE1, GDI2, GNAS, GNL2, GPI, GPS1, GSS, GSTK1, GSTM3, GUSB, HADHA, HDLBP, HNRNPA1, HNRNPDL, HP1BP3, HSD17B4, HSDL2, HSP90AB1, HSPA9, HSPD1, HTRA1, HUWE1, IDH2, IDH3G, IGBP1, IGF2R, ILF3, IMMT, IMPDH2, IPO5, IPO7, IQGAP1, ITGB1BP1, KDELR2, KIF5B, KRT10, KRT17, KRT18, KRT8, KXD1, L1CAM, LAMB1, LAMC1, LASP1, LDHA, LDHB, LIMA1, LMAN1, LTA4H, MAP7, MCM4, MEAF6, MFF, MRPL37, MRPL9, MRPS15, MSN, MTHFD1, MTHFD2, MYH9, NAA10, NACA, NAP1L1, NCAPD2, NCOA4, NDUFA9, NDUFB10, NDUFB5, NEK2, NOMO1, NOMO2, NOMO3, NONO, NPM1, NSA2, NT5E, NUCLEOLIN, NUP155, NUP210, OGDH, OLA1, OPA1, ORC6, OSBP, P3H1, P4HB, PAIP2, PAK2, PALLD, PARK7, PCBP2, PFDN5, PGD, PHGDH, PHLDB2, PKM, PMP22, POLR2E, POLR3D, PPIB, PPM1G, PPP6C, PRDX6, PRELID3B, PRKACA, PRKAG1, PRKCSH, PRKDC, PRKRA, PRPS2, PSMA6, PSMA7, PSMC3, PSMD4, PTGR1, PTMA, PYGL, RAB11B, RAB1B, RACK1, RAN, RBBP8, RBMX, RCN1, RDX, RFC5, RIOK3, RNPS1, RPL10A, RPL14, RPL17-C18orf32, RPL19, RPL22, RPL24, RPL3, RPL31, RPL4, RPL5, RPL6, RPL8, RPLP2, RPN1, RPS24, RPS4X, RRM1, RRM2, SAP18, SDCBP, SEPTIN10, SEPTIN6, SERBP1, SERPINB1, SERPINB6, SETD3, SF1, SF3B2, SFPQ, SFXN1, SKP1, SLC25A3, SLC25A5, SLC7A2, SLU7, SMARCB1, SMARCC2, SMC1A, SND1, SNRPA, SNRPC, SNRPD2, SPECC1, SPTAN1, SQOR, SSR1, SSRP1, ST13, STAT3, STT3B, SZRD1, TAF9, TARS1, TCEA3, TKT, TM9SF3, TM9SF4, TMED10, TPD52, TPGS2, TPM2, TTC17, TUFM, UBA2, UBA52, UBE2I, UQCC2, UQCRC2, VDAC1, VIM, YWHAZ, ZCRB1

Column: supp_074757.120_Supplemental_Table_S1.xlsx-N_hits-Previous_Symbols
Caption: Supplemental Material
Genes (73): ACOT13, ANXA6, AP2M1, APP, ASS1, ATP5F1B, BRK1, BTF3, C1QBP, CCT3, CCT6A, CCT8, CHMP4A, CLNS1A, COPG1, DHCR24, EEF2, EIF2S3, EIF3C, EIF3F, EIF3G, EIF3H, EIF3M, EZR, FUBP1, GNAS, HDLBP, HNRNPA1, HSDL2, HSPA9, HSPD1, HTRA1, IPO7, KIF5B, KRT10, KRT17, KXD1, LAMB2, MCM4, MEAF6, MFF, MYH9, NDUFA9, OLA1, ORC6, PKM, POLR3D, PTGR1, RACK1, RBBP8, RCN1, RDX, RIOK3, RPL10A, RPL6, RPLP2, SERPINB1, SETD3, SF1, SKP1, SLC25A3, SLC25A5, SLC7A2, SMARCB1, SMC1A, SNRPD1, SPECC1, SQOR, SZRD1, TAF9, TPGS2, TPM2, YWHAZ

Column: supp_074757.120_Supplemental_Table_S1.xlsx-N_hits-Ensembl_Gene_ID
Caption: Supplemental Material
Genes (288): ACBD3, ACLY, ACOT13, ACSL4, ACTR2, ANLN, ANXA1, ANXA2, ANXA6, AP2B1, AP2M1, AP2S1, APP, ARHGAP17, ARL2, ARPC3, ASPH, ASS1, ATAD2, ATL3, ATP1A1, ATP5F1A, ATP5F1B, ATP5IF1, ATP5PD, ATP5PO, BNIP3L, BRK1, BTF3, C1QBP, C3, CALR, CANX, CAPRIN1, CAPZA1, CAST, CCDC73, CCT3, CCT6A, CCT7, CCT8, CD44, CEP135, CHCHD3, CHMP2A, CHMP4A, CHMP5, CLPTM1, CLSPN, CNN2, COPA, COPG1, COPS3, COPS6, COX7B, COX7C, CPD, CPS1, CPT1A, CRTAP, CS, CSDE1, CSE1L, CTSZ, CUL4A, CWC15, DAP3, DCTN1, DDB1, DDOST, DDX21, DERA, DHCR24, DNAJA2, DYNC1H1, EEF1A1, EEF1A2, EEF2, EEIG2, EIF1, EIF2S3, EIF3A, EIF3CL, EIF3F, EIF3H, EIF3L, EIF3M, EIF4B, EMD, ENO1, ETFA, EZR, FDFT1, FKBP10, FKBP8, FLOT1, FUBP1, FXR1, FYTTD1, GBE1, GDI2, GNAS, GNL2, GPI, GSS, GSTK1, GSTM3, GUSB, HADHA, HDLBP, HNRNPA1, HP1BP3, HSD17B4, HSDL2, HSP90AB1, HSPA9, HSPD1, HTRA1, HUWE1, IDH2, IDH3G, IGBP1, IGF2R, ILF3, IMMT, IMPDH2, IPO5, IPO7, IQGAP1, ITGB1BP1, KDELR2, KIF5B, KRT10, KRT17, KRT18, KRT8, KXD1, L1CAM, LAMB1, LAMC1, LASP1, LDHA, LDHB, LMAN1, LTA4H, MAP7, MCM4, MEAF6, MFF, MRPL37, MRPL9, MRPS15, MSN, MTHFD1, MTHFD2, MYH9, NAA10, NACA, NAP1L1, NCAPD2, NCOA4, NDUFA9, NDUFB10, NDUFB5, NEK2, NOMO1, NOMO3, NONO, NPM1, NSA2, NT5E, NUCLEOLIN, NUP155, NUP210, OGDH, OLA1, OPA1, ORC6, OSBP, P4HB, PAIP2, PAK2, PALLD, PARK7, PCBP2, PFDN5, PGD, PHGDH, PHLDB2, PKM, PMP22, POLR3D, PPIB, PPM1G, PPP6C, PRDX6, PRKAG1, PRKCSH, PRKDC, PRKRA, PRPS2, PSMA6, PSMA7, PSMC3, PSMD4, PTGR1, PTMA, PYGL, QARS1, RAB11B, RAB1B, RACK1, RAN, RBBP8, RBMX, RCN1, RFC5, RIOK3, RNPS1, RPL10A, RPL14, RPL17-C18orf32, RPL19, RPL22, RPL24, RPL3, RPL31, RPL4, RPL5, RPL8, RPLP2, RPN1, RPS24, RPS4X, RRM1, RRM2, SAP18, SDCBP, SEPTIN10, SEPTIN2, SEPTIN6, SERBP1, SERPINB1, SERPINB6, SETD3, SF1, SF3B2, SFPQ, SFXN1, SKP1, SLC25A3, SLC25A5, SLC7A2, SLU7, SMARCB1, SMARCC2, SMC1A, SND1, SNRPC, SNRPD2, SPECC1, SPTAN1, SQOR, SSR1, SSRP1, ST13, STAT3, STT3B, SZRD1, TAF9, TARS1, TCEA3, TKT, TM9SF3, TM9SF4, TMED10, TPD52, TPGS2, TPM2, TTC17, TUFM, UBA52, UBE2I, UQCRC2, VDAC1, VIM, YWHAZ, ZCRB1

Column: supp_074757.120_Supplemental_Table_S1.xlsx-N_hits-Ensembl_ID_supplied_by_Ensembl
Caption: Supplemental Material
Genes (299): ACBD3, ACLY, ACOT13, ACSL4, ACTR2, ANLN, ANXA1, ANXA2, ANXA6, AP2B1, AP2M1, AP2S1, APP, ARHGAP17, ARL2, ARPC3, ASPH, ASS1, ATAD2, ATL3, ATP1A1, ATP5F1A, ATP5F1B, ATP5IF1, ATP5PD, ATP5PO, BNIP3L, BRK1, BTF3, C1QBP, C3, CALR, CANX, CAPRIN1, CAPZA1, CAST, CCDC73, CCT3, CCT6A, CCT7, CCT8, CD44, CEP135, CHCHD3, CHMP2A, CHMP4A, CHMP5, CLNS1A, CLPTM1, CLSPN, CNN2, COPA, COPG1, COPS3, COPS6, COX7B, COX7C, CPD, CPS1, CPT1A, CRTAP, CS, CSDE1, CSE1L, CTSZ, CUL4A, CWC15, DAP3, DCTN1, DDB1, DDOST, DDX21, DERA, DHCR24, DNAJA2, DYNC1H1, EEF1A1, EEF1A2, EEF2, EEIG2, EIF1, EIF2S3, EIF3A, EIF3C, EIF3CL, EIF3F, EIF3G, EIF3H, EIF3L, EIF3M, EIF4B, EMD, ENO1, ETFA, EZR, FDFT1, FKBP10, FKBP8, FLOT1, FUBP1, FXR1, FYTTD1, GBE1, GDI2, GNAS, GNL2, GPI, GPS1, GSS, GSTK1, GSTM3, GUSB, HADHA, HDLBP, HNRNPA1, HP1BP3, HSD17B4, HSDL2, HSP90AB1, HSPA9, HSPD1, HTRA1, HUWE1, IDH2, IDH3G, IGBP1, IGF2R, ILF3, IMMT, IMPDH2, IPO5, IPO7, IQGAP1, ITGB1BP1, KDELR2, KIF5B, KRT10, KRT17, KRT18, KRT8, KXD1, L1CAM, LAMB1, LAMC1, LASP1, LDHA, LDHB, LIMA1, LMAN1, LTA4H, MAP7, MCM4, MEAF6, MFF, MRPL37, MRPL9, MRPS15, MSN, MTHFD1, MTHFD2, MYH9, NAA10, NACA, NAP1L1, NCAPD2, NCOA4, NDUFA9, NDUFB10, NDUFB5, NEK2, NOMO1, NOMO3, NONO, NPM1, NSA2, NT5E, NUCLEOLIN, NUP155, NUP210, OGDH, OLA1, OPA1, ORC6, OSBP, P4HB, PAIP2, PAK2, PALLD, PARK7, PCBP2, PFDN5, PGD, PHGDH, PHLDB2, PKM, PMP22, POLR2E, POLR3D, PPIB, PPM1G, PPP6C, PRDX6, PRKACA, PRKAG1, PRKCSH, PRKDC, PRKRA, PRPS2, PSMA6, PSMA7, PSMC3, PSMD4, PTGR1, PTMA, PYGL, QARS1, RAB11B, RAB1B, RACK1, RAN, RBBP8, RBMX, RCN1, RDX, RFC5, RIOK3, RNPS1, RPL10A, RPL14, RPL17-C18orf32, RPL19, RPL22, RPL24, RPL3, RPL31, RPL4, RPL5, RPL6, RPL8, RPLP2, RPN1, RPS24, RPS4X, RRM1, RRM2, SAP18, SDCBP, SEPTIN10, SEPTIN2, SEPTIN6, SERBP1, SERPINB1, SERPINB6, SETD3, SF1, SF3B2, SFPQ, SFXN1, SKP1, SLC25A3, SLC25A5, SLC7A2, SLU7, SMARCB1, SMARCC2, SMC1A, SND1, SNRPA, SNRPC, SNRPD2, SPECC1, SPTAN1, SQOR, SSR1, SSRP1, ST13, STAT3, STT3B, SZRD1, TAF9, TARS1, TCEA3, TKT, TM9SF3, TM9SF4, TMED10, TPD52, TPGS2, TPM2, TTC17, TUFM, UBA2, UBA52, UBE2I, UQCRC2, VDAC1, VIM, YWHAZ, ZCRB1

Column: supp_074757.120_Supplemental_Table_S1.xlsx-M2_hits-HGNC_ID; supp_074757.120_Supplemental_Table_S1.xlsx-M2_hits-Approved_Symbol; supp_074757.120_Supplemental_Table_S1.xlsx-M2_hits-Ensembl_ID_supplied_by_Ensembl
Caption: Supplemental Material
Genes (96): AJUBA, AKAP12, AKAP13, AMD1, AMOTL2, ANKRD40, ARID3B, ATAD3B, ATF3, ATG13, AXIN1, B4GALT5, BMP6, BOD1L1, BRPF1, C3orf52, CACNB1, CAVIN1, CDC42SE1, CDCP1, CDR2, CHKA, CHST3, CHSY1, CRIM1, DDI2, DRAP1, DUSP5, DUSP7, ELF4, EMP1, EXT1, FAM107B, FEM1B, FOSL1, FOXF2, GJB3, GLIS2, GPRC5A, H1-0, IER3, INCENP, INPPL1, ITPR1, ITPRIP, KDM6B, KLF11, KLF3, KLF4, KLF6, LATS2, LRRC8A, MAFF, MAPK6, MAPKAPK2, MCL1, MKI67, MYADM, NKX3-1, OTUD5, OXSR1, PANK3, PHRF1, PIK3R2, PPIP5K1, RALGDS, RC3H1, RELT, RNF4, RREB1, RUNX1, SEC16A, SERTAD2, SH2B1, SLC16A6, SLC35C1, SLC38A1, SLC6A6, SLC7A1, SMAD3, STC2, TENT4A, TET3, TIPARP, TM4SF1, TMEM158, TNFRSF12A, TNFRSF21, TPM4, TRAF4, TSC22D1, UBE2Z, USP36, VEGFA, WWC1, YTHDF1

Column: supp_074757.120_Supplemental_Table_S1.xlsx-M2_hits-Previous_Symbols
Caption: Supplemental Material
Genes (28): AJUBA, AKAP13, ATG13, BMP6, CACNB1, CAVIN1, CRIM1, FAM107B, FOXF2, GPRC5A, H1-0, ITPRIP, KDM6B, KLF11, LRRC8A, MAPK6, NKX3-1, OSR1, PHRF1, PPIP5K1, RELT, SEC16A, SMAD3, TENT4A, TM4SF1, TSC22D1, VEGFA, YTHDF1

Column: supp_074757.120_Supplemental_Table_S1.xlsx-M2_hits-Ensembl_Gene_ID
Caption: Supplemental Material
Genes (90): AJUBA, AKAP12, AKAP13, AMD1, AMOTL2, ANKRD40, ARID3B, ATAD3B, ATF3, ATG13, AXIN1, B4GALT5, BMP6, BOD1L1, BRPF1, C3orf52, CACNB1, CDC42SE1, CDCP1, CHKA, CHST3, CHSY1, CRIM1, DDI2, DRAP1, DUSP5, DUSP7, ELF4, EMP1, EXT1, FAM107B, FEM1B, FOSL1, FOXF2, GJB3, GLIS2, GPRC5A, H1-0, IER3, INCENP, INPPL1, ITPR1, ITPRIP, KLF11, KLF3, KLF4, KLF6, LATS2, LRRC8A, MAFF, MAPK6, MAPKAPK2, MCL1, MKI67, MYADM, NKX3-1, OTUD5, OXSR1, PANK3, PHRF1, PIK3R2, PPIP5K1, RALGDS, RC3H1, RNF4, RREB1, RUNX1, SEC16A, SERTAD2, SH2B1, SLC16A6, SLC35C1, SLC6A6, SLC7A1, SMAD3, STC2, TENT4A, TET3, TIPARP, TM4SF1, TMEM158, TNFRSF12A, TNFRSF21, TPM4, TRAF4, TSC22D1, UBE2Z, VEGFA, WWC1, YTHDF1

Column: supp_074757.120_Supplemental_Table_S1.xlsx-M10_hits-HGNC_ID; supp_074757.120_Supplemental_Table_S1.xlsx-M10_hits-Approved_Symbol; supp_074757.120_Supplemental_Table_S1.xlsx-M10_hits-Ensembl_ID_supplied_by_Ensembl
Caption: Supplemental Material
Genes (218): AAGAB, AARS1, ACP2, AGGF1, AHI1, AHSA1, ALX1, ANKRD13B, ANKRD17, API5, ARFGAP2, ARHGEF3, ARV1, ATP2B4, ATR, ATXN7L3B, BCR, BRD3, BRI3BP, BTN3A2, C6orf62, CAPRIN1, CBS, CCDC51, CD44, CDCA7, CEP170, CES2, CHCHD4, CHD7, CHD8, CHD9, CHM, CLMP, CLNS1A, COA4, COX20, CRYBG1, CSNK2A1, CSTF3, CYB561, DCTN5, DDIT4, DENND2B, DESI1, DEXI, DPH2, DSEL, EARS2, ECPAS, EEF2K, EIF2AK4, EIF4G2, EIF4H, ELAC2, ETS2, FAM86B1, FYCO1, GIGYF2, GOLGA6L9, GON4L, GRAMD1B, GTF2H2, GTF2H2C, HEG1, HK2, HSP90AA1, HSPA4, HSPA4L, HSPE1, HSPH1, ID1, IFI16, IGFBP3, IL27RA, IL6ST, IQCE, IQSEC1, JPT2, KANK1, KANK2, KNOP1, KRT16, LAMTOR1, LARP1, LDHA, LPCAT1, LRRC37A2, MACF1, MADD, MANEAL, MARVELD1, MBNL2, MED20, MKNK2, MLEC, MLKL, MORC2, MPZL1, MRPL30, MSH6, MSTO1, MTDH, MTFR1, MTR, MTRR, MYPN, NACC1, NAT10, NBPF1, NCOR1, NCOR2, NFE2L1, NMT1, NOL3, NOL8, NPRL3, NSD1, NSMF, NUDT3, PARG, PBX2, PCF11, PDCD11, PDCD2, PEF1, PFAS, PGAM1, PHF12, PHF20L1, PHF21A, PIK3C2B, PLAT, PLEK2, PMS2, PNPO, PODXL, POFUT1, POLR2A, PPP1R10, PPP1R9B, PRKAR1B, PSME3, PTDSS1, PTPRJ, RABEP1, RAP1GAP2, RBBP4, REEP5, REPS1, RHOV, RIOX2, RNF8, RPL14, RWDD2B, S100A14, SAP30L, SCAF11, SCD, SEMA4B, SEPTIN9, SERPINH1, SETD7, SIN3B, SLC16A3, SLC27A4, SLC2A3, SLC35F6, SLC6A8, SLFN11, SLFN5, SMARCE1, SNUPN, SOX13, SPR, SRP68, SRPK1, SRSF1, STARD7, STEAP3, STIP1, SYAP1, TAF1, TANGO6, TBL1X, THEM4, TMEM250, TMEM45B, TOMM20, TRERF1, TRIM56, TUBGCP3, TXNL4A, UBAP2L, UBE2O, UBE2V1, UBE4B, UBR5, UBTF, UNG, USP22, USP9X, WDR5, YEATS2, ZC3H13, ZC3H4, ZCCHC17, ZKSCAN1, ZNF146, ZNF609, ZNF638, ZNF692, ZNF777, ZNF875, ZNG1A, ZNG1B, ZNG1E, ZSCAN29

Column: supp_074757.120_Supplemental_Table_S1.xlsx-M10_hits-Previous_Symbols
Caption: Supplemental Material
Genes (54): AHSA1, ARFGAP2, CEP170, CHD7, CHD8, CLNS1A, COA4, COX20, DPH2, DSEL, EIF4H, GOLGA6L9, GON4L, GRAMD1B, KANK1, KNOP1, LAMTOR1, LPCAT1, MARVELD1, MLEC, MORC2, MSH6, NACC1, NFE2L1, NOL8, NPRL3, NSD1, NSMF, PGAM1, PMS2, POLR2A, RAP1GAP2, REEP5, RHOV, RIOX2, RWDD2B, SCD, SEMA4B, SLC2A3, SLC35F6, SNUPN, SRSF1, TANGO6, TMEM250, TRERF1, TXNL4A, UBE2V1, UBR5, UNG, USP22, ZC3H13, ZC3H4, ZNF638, ZSCAN29

Column: supp_074757.120_Supplemental_Table_S1.xlsx-M10_hits-Ensembl_Gene_ID
Caption: Supplemental Material
Genes (199): AAGAB, AARS1, ACP2, AGGF1, AHI1, AHSA1, ALX1, ANKRD13B, ANKRD17, API5, ARFGAP2, ARHGEF3, ARV1, ATP2B4, ATR, ATXN7L3B, BCR, BRD3, BRI3BP, BTN3A2, C6orf62, CAPRIN1, CBS, CCDC51, CD44, CDCA7, CEP170, CES2, CHCHD4, CHD7, CHM, CLMP, COA4, COX20, CRYBG1, CSNK2A1, CSTF3, CYB561, DCTN5, DDIT4, DESI1, DEXI, DPH2, DSEL, EARS2, ECPAS, EEF2K, EIF2AK4, EIF4G2, EIF4H, ELAC2, ETS2, FAM86B1, FYCO1, GIGYF2, GOLGA6L9, GON4L, GRAMD1B, GTF2H2, GTF2H2C, HEG1, HK2, HSP90AA1, HSPA4, HSPA4L, HSPE1, HSPH1, ID1, IFI16, IGFBP3, IL27RA, IL6ST, IQCE, IQSEC1, JPT2, KANK1, KNOP1, KRT16, LAMTOR1, LARP1, LDHA, LPCAT1, LRRC37A2, MACF1, MADD, MANEAL, MARVELD1, MBNL2, MED20, MKNK2, MLEC, MORC2, MPZL1, MRPL30, MSH6, MSTO1, MTDH, MTFR1, MTR, MTRR, MYPN, NACC1, NAT10, NBPF1, NCOR1, NCOR2, NMT1, NOL8, NPRL3, NSD1, NSMF, NUDT3, PARG, PBX2, PCF11, PDCD11, PDCD2, PEF1, PFAS, PGAM1, PHF12, PHF20L1, PHF21A, PIK3C2B, PLAT, PLEK2, PMS2, PNPO, PODXL, POFUT1, POLR2A, PPP1R10, PPP1R9B, PRKAR1B, PSME3, PTDSS1, PTPRJ, RBBP4, REEP5, REPS1, RHOV, RIOX2, RNF8, RPL14, RWDD2B, S100A14, SAP30L, SCAF11, SCD, SEPTIN9, SERPINH1, SETD7, SLC16A3, SLC27A4, SLC2A3, SLC35F6, SLC6A8, SLFN11, SMARCE1, SNUPN, SOX13, SPR, SRP68, SRPK1, SRSF1, STARD7, STEAP3, STIP1, SYAP1, TAF1, TANGO6, TBL1X, THEM4, TMEM250, TOMM20, TRERF1, TRIM56, TUBGCP3, UBAP2L, UBE2O, UBE2V1, UBE4B, UBR5, UBTF, UNG, USP22, USP9X, WDR5, YEATS2, ZC3H13, ZCCHC17, ZKSCAN1, ZNF638, ZNF692, ZNF777, ZNG1A, ZNG1B, ZNG1E, ZSCAN29

Column: supp_074757.120_Supplemental_Table_S1.xlsx-Long_hits-HGNC_ID
Caption: Supplemental Material
Genes (245): ABLIM1, ADAR, AGBL5, AK2, ALAS1, ALDH9A1, ANAPC5, ANTXR1, AP3D1, ARHGAP35, ARHGEF11, ARHGEF12, ARPC1B, ASH1L, ATF2, ATMIN, ATN1, ATP1A1, ATP2A2, B4GALT5, BAG1, BCOR, BLTP2, BMAL2, BRD7, BUD31, BZW1, CAB39, CAST, CCDC6, CHD3, CHMP3, CHMP4B, CKAP5, CLINT1, CLPX, CNOT1, CNOT6, COBL, CSDE1, CUL4A, DAZAP1, DCTN1, DDI2, DDX41, DDX54, DENND5A, DHX36, DVL3, DYNC1H1, EEIG2, EFCAB14, EIF2AK1, EIF3J, EIF4G1, EIF4G2, ENTR1, EWSR1, FAM199X, FAM32A, FBL, FBXW7, FNBP1, FOXM1, FTSJ1, FTSJ3, GATAD2A, GLIS2, GOLGA7, GOLIM4, GOLM1, GSK3B, GTF3A, HDGF, HDLBP, HMGN1, HNRNPC, HNRNPD, HNRNPL, HNRNPUL1, HNRNPUL2, HSPA4, HUWE1, IFNGR2, IGFBP3, ILRUN, ITGB1BP1, ITPR3, KARS1, KAT6B, KAT7, KDM5A, KIF1C, KIF3B, KMT5A, KTN1, LAMC1, LIMCH1, LMO7, LRRC59, LRRC8D, LSG1, LSM14A, LTAP1, MACF1, MADD, MAP4K4, MAPK6, MAPKAPK5, MARK2, MARK3, MBTPS1, METTL9, MFHAS1, MPDU1, MPRIP, MRPS15, MSANTD3, MYO5A, NCKAP1, NCOR1, NCOR2, NDST1, NEK4, NELFCD, NOL7, NR1H2, NSD2, NUP50, OAS3, ODC1, OPA1, OTUD5, PABPC1, PACSIN3, PAIP1, PANK3, PAPOLA, PCNA, PDE2A, PDIA4, PDX1, PDZD8, PIK3R2, PIP5K1C, PLA2G12A, PLEKHA2, PLXNB2, PPL, PPP4R1, PRCC, PRKAR2A, PSMC5, PTPN11, PTPRF, PTPRJ, RAB11FIP3, RAB31, RAB8A, RABEP1, RAD21, RAD23B, RAD54L2, RBM15B, RC3H2, RETSAT, RNF10, RNF114, ROBO1, RPL12, RPL4, RPRD1A, RPRD2, RRP1B, RRP36, RUMY1, RUMY3, RUMY4, SBNO1, SDHC, SEL1L3, SEPHS1, SEPTIN9, SETD5, SIN3A, SLC25A38, SLC9A1, SLC9D1, SMARCA4, SMARCC1, SMARCD1, SMG1, SMG7, SPTBN1, SRPK1, ST3GAL4, STAU1, STK10, STOML2, STX6, TAF15, TAOK1, TASOR2, TBL1X, TCP1, TFDP1, TIMCC, TIMP2, TJP1, TLK1, TMEM183A, TNIP2, TOP1, TPT1, TRAK1, TRIAP1, TRIP12, TSR2, TTC3, U2SURP, UBE2J1, UBE2Q1, UBE3C, UBP1, UBR5, UBTD2, UNC13B, URI1, USF2, USP10, USP24, USP32, USP9X, VAMP3, VEGFA, VEZT, VTI1B, WASF2, WDR45B, WNK1, WWC2, ZDHHC3, ZDHHC6, ZFHX3, ZNF710

Column: supp_074757.120_Supplemental_Table_S1.xlsx-Long_hits-Approved_Symbol
Caption: Supplemental Material
Genes (244): ABLIM1, ADAR, AGBL5, AK2, ALAS1, ALDH9A1, ANAPC5, ANTXR1, AP3D1, ARHGAP35, ARHGEF11, ARHGEF12, ARPC1B, ASH1L, ATF2, ATMIN, ATN1, ATP1A1, ATP2A2, B4GALT5, BAG1, BCOR, BLTP2, BMAL2, BRD7, BUD31, BZW1, CAB39, CAST, CCDC6, CHD3, CHMP3, CHMP4B, CKAP5, CLINT1, CLPX, CNOT1, CNOT6, COBL, CSDE1, CUL4A, DAZAP1, DCTN1, DDI2, DDX41, DDX54, DENND5A, DHX36, DVL3, DYNC1H1, EEIG2, EFCAB14, EIF2AK1, EIF3J, EIF4G1, EIF4G2, ENTR1, EWSR1, FAM199X, FAM32A, FBL, FBXW7, FNBP1, FOXM1, FTSJ1, FTSJ3, GATAD2A, GLIS2, GOLGA7, GOLIM4, GOLM1, GSK3B, GTF3A, HDGF, HDLBP, HMGN1, HNRNPC, HNRNPD, HNRNPL, HNRNPUL1, HNRNPUL2, HSPA4, HUWE1, IFNGR2, IGFBP3, ILRUN, ITGB1BP1, ITPR3, KARS1, KAT6B, KAT7, KDM5A, KIF1C, KIF3B, KMT5A, KTN1, LAMC1, LIMCH1, LMO7, LRRC59, LRRC8D, LSG1, LSM14A, LTAP1, MACF1, MADD, MAP4K4, MAPK6, MAPKAPK5, MARK2, MARK3, MBTPS1, METTL9, MFHAS1, MPDU1, MPRIP, MRPS15, MSANTD3, MYO5A, NCKAP1, NCOR1, NCOR2, NDST1, NEK4, NELFCD, NOL7, NR1H2, NSD2, NUP50, OAS3, ODC1, OPA1, OTUD5, PABPC1, PACSIN3, PAIP1, PANK3, PAPOLA, PCNA, PDE2A, PDIA4, PDX1, PDZD8, PIK3R2, PIP5K1C, PLA2G12A, PLEKHA2, PLXNB2, PPL, PPP4R1, PRCC, PRKAR2A, PSMC5, PTPN11, PTPRF, PTPRJ, RAB11FIP3, RAB31, RAB8A, RABEP1, RAD21, RAD23B, RAD54L2, RBM15B, RC3H2, RETSAT, RNF10, RNF114, ROBO1, RPL12, RPL4, RPRD1A, RPRD2, RRP1B, RRP36, RUMY1, RUMY3, RUMY4, SBNO1, SDHC, SEL1L3, SEPHS1, SETD5, SIN3A, SLC25A38, SLC9A1, SLC9D1, SMARCA4, SMARCC1, SMARCD1, SMG1, SMG7, SPTBN1, SRPK1, ST3GAL4, STAU1, STK10, STOML2, STX6, TAF15, TAOK1, TASOR2, TBL1X, TCP1, TFDP1, TIMCC, TIMP2, TJP1, TLK1, TMEM183A, TNIP2, TOP1, TPT1, TRAK1, TRIAP1, TRIP12, TSR2, TTC3, U2SURP, UBE2J1, UBE2Q1, UBE3C, UBP1, UBR5, UBTD2, UNC13B, URI1, USF2, USP10, USP24, USP32, USP9X, VAMP3, VEGFA, VEZT, VTI1B, WASF2, WDR45B, WNK1, WWC2, ZDHHC3, ZDHHC6, ZFHX3, ZNF710

Column: supp_074757.120_Supplemental_Table_S1.xlsx-Long_hits-Previous_Symbols
Caption: Supplemental Material
Genes (57): ARHGAP35, CHMP4B, CNOT1, DENND5A, DHX36, EFCAB14, EIF3J, FAM199X, FOXM1, GOLIM4, HDLBP, HMGN1, HNRNPC, HNRNPL, HNRNPUL1, HNRNPUL2, IFNGR2, KARS1, KAT6B, KAT7, KMT5A, LAMB2, LMO7, LRRC8D, MAPK6, MARK2, MSANTD3, MYO5A, NDST1, NELFCD, NSD2, NUP50, PDX1, PDZD8, PLA2G12A, PTPN11, PTPRF, RC3H2, RNF114, RPRD2, RRP1B, RRP36, SDHC, SLC9D1, SMARCA4, SMG7, STAU1, TAF15, TASOR2, TMEM183A, UBE2Q1, UBR5, UNC13B, URI1, VEGFA, WDR45B, ZFHX3

Column: supp_074757.120_Supplemental_Table_S1.xlsx-Long_hits-Ensembl_Gene_ID
Caption: Supplemental Material
Genes (241): ABLIM1, ADAR, AGBL5, AK2, ALAS1, ALDH9A1, ANAPC5, ANTXR1, AP3D1, ARHGAP35, ARHGEF11, ARHGEF12, ARPC1B, ASH1L, ATF2, ATMIN, ATN1, ATP1A1, ATP2A2, B4GALT5, BAG1, BCOR, BLTP2, BMAL2, BRD7, BUD31, BZW1, CAB39, CAST, CCDC6, CHD3, CHMP3, CHMP4B, CKAP5, CLINT1, CLPX, CNOT1, CNOT6, COBL, CSDE1, CUL4A, DAZAP1, DCTN1, DDI2, DDX41, DDX54, DENND5A, DHX36, DVL3, DYNC1H1, EEIG2, EFCAB14, EIF2AK1, EIF3J, EIF4G1, EIF4G2, ENTR1, EWSR1, FAM199X, FAM32A, FBL, FBXW7, FNBP1, FOXM1, FTSJ1, FTSJ3, GATAD2A, GLIS2, GOLGA7, GOLIM4, GOLM1, GSK3B, GTF3A, HDGF, HDLBP, HMGN1, HNRNPC, HNRNPD, HNRNPL, HNRNPUL1, HNRNPUL2, HSPA4, HUWE1, IFNGR2, IGFBP3, ILRUN, ITGB1BP1, ITPR3, KARS1, KAT6B, KAT7, KDM5A, KIF1C, KIF3B, KMT5A, KTN1, LAMC1, LIMCH1, LMO7, LRRC59, LRRC8D, LSG1, LSM14A, LTAP1, MACF1, MADD, MAP4K4, MAPK6, MAPKAPK5, MARK2, MARK3, MBTPS1, METTL9, MFHAS1, MPDU1, MPRIP, MRPS15, MSANTD3, MYO5A, NCKAP1, NCOR1, NCOR2, NDST1, NEK4, NELFCD, NOL7, NSD2, NUP50, OAS3, ODC1, OPA1, OTUD5, PABPC1, PACSIN3, PAIP1, PANK3, PAPOLA, PCNA, PDE2A, PDIA4, PDX1, PDZD8, PIK3R2, PIP5K1C, PLA2G12A, PLEKHA2, PLXNB2, PPL, PPP4R1, PRCC, PRKAR2A, PSMC5, PTPN11, PTPRF, PTPRJ, RAB11FIP3, RAB31, RAB8A, RAD21, RAD23B, RAD54L2, RBM15B, RC3H2, RETSAT, RNF10, RNF114, ROBO1, RPL12, RPL4, RPRD1A, RPRD2, RRP1B, RRP36, RUMY1, RUMY3, RUMY4, SBNO1, SDHC, SEL1L3, SEPHS1, SEPTIN9, SETD5, SIN3A, SLC25A38, SLC9A1, SLC9D1, SMARCA4, SMARCC1, SMARCD1, SMG1, SMG7, SPTBN1, SRPK1, ST3GAL4, STAU1, STK10, STOML2, STX6, TAOK1, TASOR2, TBL1X, TCP1, TFDP1, TIMCC, TIMP2, TJP1, TLK1, TMEM183A, TNIP2, TOP1, TPT1, TRAK1, TRIAP1, TRIP12, TSR2, TTC3, U2SURP, UBE2J1, UBE2Q1, UBE3C, UBP1, UBR5, UBTD2, UNC13B, URI1, USP10, USP24, USP32, USP9X, VAMP3, VEGFA, VEZT, VTI1B, WASF2, WDR45B, WNK1, WWC2, ZDHHC3, ZDHHC6, ZFHX3, ZNF710
